Paper: PMC12579512
Gene lists read by software from the paper's tables and supplementary files (Rummagene). Names were converted to human gene symbols, whatever the organism studied; row order is not kept.

Column: supplementary_table.xlsx-9-16_cell_stage_genes-Unnamed_1
Genes (11): CAPN6 TENT5A LRCH2 SOX3 USP18 KCNB2 BEX2 MGLL KEL CYP11A1 ISG15

Column: supplementary_table.xlsx-Morula_stage-Unnamed_1
Genes (1317): COLGALT1 ATP5F1E MTERF2 ACOXL C1D CHST7 TTC32 EXPH5 TMEM60 AQP7 CDK20 TMEM184A BCAS2 ZNF3 NUDT16 OTUD5 ATG14 AP1S2 NDST1 DUSP6 PFAS RNF31 PLA2G4D TTLL4 AGBL5 LEMD3 CISH NWD2 DLC1 CPT1C ARAP1 MED4 EXOSC8 PTRHD1 IGDCC3 CCL1 PBXIP1 MYH8 LSM8 CMSS1 SCYL1 TMEM207 PPARGC1B STAM FABP5 GATA6 LOXL2 ZNF629 SEC61G THUMPD2 RPA3 TRIM35 ERICH1 CKS1B S1PR1 STK33 ZNF8 TATDN1 STX8 TMEM63A PEX5 VRTN EFCAB11 GCHFR AIF1 GPATCH3 SLC30A1 IKBIP TOM1L2 ATP7B ZNF266 EIF3J TFAP2B MCEE GPAT2 COA5 FILIP1 SP3 H2BC18 CHPF PFDN5 CLK2 RBMX2 APOM VCAN ITGAV H4C4 IPO7 COX16 CMC4 SCAF4 CYBB S100A5 CHCHD1 MED30 EXT2 MOCS1 SEM1 SLC25A46 PEBP4 CNIH4 TOMM5 H2AC6 NDUFC1 GAREM2 FOXD2 KANK1 MMP16 MATCAP1 DPPA3 PSD3 SLC6A19 SLC35E1 NUPR1 VAMP4 NXPH4 ELMOD3 MRPL13 PDP1 FKBP9 PLAGL1 ZNF606 HINT2 SNRPB2 POLG MAP4K1 ENY2 WNK1 NUDT7 COL11A1 WNT10A DDX21 PTS CDKL1 ZDHHC19 DNAJC8 ZNF623 TFAP4 CISD1 AHI1 EFCAB10 MED16 ZC3H8 ARHGAP36 TEX9 RLBP1 MNAT1 PCBD2 NDUFA5 CNTNAP1 PET100 ZSWIM7 ATG9A TRMT10C TNFRSF1B TMEM126B SCN1B CHSY1 GAS1 PGM5 FAM177A1 ABHD17C TXNDC17 CISD3 TAF4 NPY MGAT1 POU3F3 H2AC14 APH1A FBP2 DDT BTG4 TBL3 PNPLA4 GBA3 VANGL2 SETD1B RXYLT1 NDUFB3 PRAP1 SEC62 ARNT PTGR1 LAMP1 ELAC2 H4C1 GANAB MTMR14 CLN6 NDUFAF2 SMC1B TIMM8B HSPB3 APOA1 EPN1 SLC29A1 LPO H2AC7 RNF122 TMEM64 CEP164 ZNF672 COL27A1 DUSP5 FMC1 DYNC1I2 POLE TXNL4A BTF3L4 TMEM40 MYOZ2 TCEAL8 YAP1 ITGB3BP OLFML2B CCN1 CBARP TAPBP GEMIN6 STRN4 ATP10A RNPC3 SAV1 MED11 LEPROTL1 PCLAF XTBD1 ATG4D NUP98 RBM12 EXTL3 CYP1B1 GTF2F2 CFAP300 SDHAF4 COA6 B3GNT5 TINAGL1 COX6B2 SRPX2 ESYT1 MYADM SPC25 CCDC59 RETREG2 LGALS2 SERP2 ZNF281 CDKN3 DUS1L FZD5 PDAP1 PAGE4 TMA16 KIAA1143 TUT4 GEMIN4 EFHB SNX21 CTDSP1 GLIPR1 S100A2 THOC7 NR1D2 DNAI1 AMIGO3 RBM15B SLC26A4 KCNRG FJX1 RALA NOP10 TRAF4 EMC2 ZCCHC9 IFT43 ZNF71 SNRPF GTF2H5 CRIP1 AJUBA CHP2 CDC26 FGFR2 DHX34 PCSK4 KIAA0930 DNAH5 VSX2 RNF24 CPOX FUT4 NRDE2 CMTR1 HBQ1 LLPH CUL4A KIT MTR POLR3E DYNLT2B KLF2 UBQLN4 MIDN SORBS3 ETV2 HSPG2 MMGT1 STRIP1 CARS1 PRKCD AMOTL2 RIOX1 MED31 QKI DPH1 NFXL1 CCDC152 HIPK4 BCAS4 RSRC1 CCDC60 ZBTB10 LTC4S ADD2 MRPL33 ZYX CARD9 TAF12 TNP1 ISCA2 GIT1 ATP7A CZIB MRPL42 IL18 SAP130 ERCC2 FLNC SH3BP5L LSM6 TNS4 AK6 FAM91A1 CABLES1 PI4KB FZD7 PITRM1 LYRM7 FLCN TRIM59 EIF1B OARD1 SERF1A CPNE2 ANAPC13 SPDYA OXT USP31 GFY SLC19A2 ZNF311 PAQR8 KRI1 VPS18 ZBTB21 SLC25A44 ECSIT ANKRD33B ATP8B2 ARSK PDCD5 NDUFA13 QSOX2 SPIN2B DRC8 CCDC177 KCNK10 MMAB BCL6B MTA2 SHF PPP1R14D KRT10 LIM2 RPL36A ZNF792 LMNB1 TIMD4 ITGA2B GCLC CD209 ACYP1 MORN2 IL1R1 POU2F3 SMIM26 SLC12A8 NUP58 NME6 PTMA DHX33 ST8SIA6 CENPX CDT1 SOCS1 SCTR ZC2HC1A FCHO2 PSMG4 SERINC3 IL17RE CHCHD7 H2AC18 MDC1 CSRNP1 IMMP2L TMPRSS13 SNX33 MSRB3 CERKL FRG1 RC3H1 ETV4 BET1 ATP5MG GOLT1A NDUFC2 MGST1 ESF1 ZDHHC2 ATP5IF1 PPRC1 CCDC142 MDK ATP1B2 C1S S100A4 TGM2 OLFML1 STX3 CCDC174 HEATR5A SCNM1 TYW3 DCTN6 CPEB2 YTHDF1 TYRO3 SPATA4 ZDHHC1 ERG28 RGS2 CNNM4 FAM204A H2AC21 UVSSA CHST2 GOSR1 PIGF DDX51 CWC25 PMFBP1 DOLPP1 RASSF2 SEC24D DACT1 ANKRD52 RIPK4 VEGFA CCDC112 CCDC167 COX17 SLURP1 SF3B6 NEXN AGER DMAC1 MKKS ECE1 IRAK1BP1 SACM1L TGIF2 NLRP13 ART3 SNRNP48 RFWD3 DYNLT2 MPHOSPH6 RAB13 TMA7 PLXNA3 ZNF706 CT83 ANKRD28 NFU1 GYG2 ASTN1 DHX35 PCDH1 UBAP2L EAPP GIP SRC SAT2 GJA1 MYCL PRXL2C DOT1L YAF2 NYAP1 VASP SPPL3 SHROOM1 DYNLT3 NBEAL1 PLGRKT WNT4 YJEFN3 CBX5 S100A3 FAM216A TDRP FAM228B RPAP3 RGS22 FKBP7 ZSCAN25 MRPL20 PTTG1 SRP19 UQCRB TBC1D10A NDUFS5 H2AJ GMEB1 DMP1 ZBTB40 YWHAH UTP11 PSENEN ATXN3 SEC24B MYBBP1A SMIM11 REXO1 ALG14 S100B COMMD6 CFAP57 DUT PPP5C MMS19 MT4 UQCRH SYMPK MYL11 ACAP2 ZCWPW1 FRA10AC1 ZNRF3 PLAC9 IPO11 UPF2 TNFAIP1 CENPU POLR1D GNGT1 DGCR8 INIP DGUOK GPR25 CHD2 AGO2 SP5 HECTD3 CCL26 PPIL3 ANGPTL4 CNOT11 TOP1MT ANP32E ERAL1 COPS9 LYRM2 MIEN1 RPL36AL U2SURP PNPLA2 MNS1 DNAJC2 ACBD7 ATXN7 HOXD9 STMN1 PRR13 APBB1 PROCA1 CHRAC1 TRAPPC12 PODXL2 DNAJC30 CLEC10A MON1B BLVRB TRIM62 OTUD1 COX20 PPP1R15B TMC2 ACSL1 SPATA16 P3H3 GNG11 VPREB3 SLF1 MROH7 MRPL46 PDHA1 DRC3 SCAMP1 ABO RESP18 PREPL CKS2 HYPK EHD3 CLASP2 RPS29 NUDT2 EIF5B MICOS13 INTS7 TSPYL1 CRYAB NDST2 HASPIN PIN4 RGS10 NDUFB4 RBIS SERPINA7 NUSAP1 KIF18B DEFB123 TMEM245 PPM1N RAMAC H1-4 ZFP1 CRYBA4 PLA2G15 SUDS3 WBP4 CCDC107 UXT GJA5 ARB2A ARRDC5 SLPI HNRNPUL2 SYF2 GPATCH11 AIMP1 GPR68 PPP1R11 CIMIP4 CHRND PIERCE2 REEP1 SNRPE CBX1 FOXD3 ZIC3 ESRP2 KBTBD7 MAVS ATP5MJ MRPL52 FADS1 SOWAHB SMAD3 SRRM5 SSBP1 NDUFB6 TSLIG1 MAGOH IFTAP CTNNA3 GCNT2 CENPW MGST3 HIGD1A NFKBIE GJA4 CHMP2B MED9 HMGN5 POSTN STK11 ADRA2C ZBTB7A RETN EXOC3 CCDC25 NXPH3 TCEAL9 TRIM71 TUBGCP4 MIER1 ATP6V1G3 SHANK3 MARCO UQCRQ A2M ERRFI1 F2RL1 ERO1B CSNK1D SSTR1 LARP7 TEX12 ATP5ME SGPP1 HSPE1 DALRD3 INO80D DYRK2 PFDN1 MIS18BP1 SLC7A8 RNF217 GZMB CMPK2 PPFIA4 HSF1 MX1 NKAP IFT25 NINJ2 COMMD1 CDC42EP5 GSTM3 KBTBD3 LY6G6C CAPSL TRAPPC2 POLR2I EGR2 CDHR5 TIMM10B SELENOK NCBP2AS2 VPS52 ITGAE ZNF335 RBKS ING2 KCTD2 NDC1 TPRKB CDH3 UBQLN2 NLRC5 STXBP4 TMEM80 H2AC4 SWSAP1 DNAJC19 CETN2 MAEL WBP1L DHRS9 H2AC12 MED21 TNP2 HSDL1 CXCL10 HK2 UQCC2 SKA1 CALD1 SEH1L SMNDC1 MUC1 GUCA1A HMGB2 UPP1 FOXK2 SKIC2 NOC4L C2 SLC35B2 SRI TBC1D9 IFITM3 PSME2 NOL7 AMPD2 LIPC CMC1 CENPS NRP2 KCNJ13 KLRC1 OGT FAM229B MED6 TAP2 PCNX3 HINT1 RSBN1L S100A1 SPATA2 TGFBR1 ZMAT3 RPL22 CRMP1 COX7B2 VKORC1 ETV5 MND1 EDNRA COQ7 UQCC5 FASTK OOEP IQGAP3 SNRPD1 RWDD1 THAP5 RPGRIP1L CCDC159 OOSP2 MOB4 CDAN1 ABCF2 PBDC1 KIN ZDHHC5 FXYD5 PDCL2 PRR36 HOXA7 DYNLL1 FANK1 CCDC171 PRDM14 CCDC68 TFAP2E NDUFB1 BRD1 COX7B CHST10 UPF3B SPIN2A PPDPF PSMA8 GNAS UBE2R2 RNF168 SLCO6A1 PELI2 MT-ATP8 EAF2 RWDD3 IRS1 LZIC MMP9 SNIP1 KCNMB3 RFESD MAN1A1 BHLHE40 SLC12A2 CHRNB3 SPATA22 SLC2A6 IL13RA1 VAMP5 CELF1 PIGP ELAVL4 VPS54 FADS2 CHDH PRKAB2 FBXO33 HSBP1 ABRACL ZNF805 SH3PXD2A FAIM SNAPC5 KMT2D PANX1 HGSNAT CCDC172 TAX1BP1 HSH2D DPY30 CENPH YIPF6 BPIFC ESD TANC2 CD74 RPTOR NDUFS4 CALCB WFDC2 GPR27 SORL1 HIRA MAP3K1 SLC51B BPNT2 NFIC NEURL4 TPM2 CAPN14 LRRIQ4 XPA MCM2 TNNC1 DHFR U2AF1L4 MLNR HSCB C6orf52 KLK8 RHBDF2 HUNK RPL34 ROMO1 EIF4EBP2 CCAR2 DCN GTF2A2 ALDH18A1 M1AP CIB4 ATXN2L GMFG IGFN1 MRPL48 ATP5MK RNASEK TFAM RSBN1 GIN1 GANC NDUFA6 REC114 SYCE2 MANSC1 RORC KRABD3 INTU GPR137 SLC16A6 LACTB2 H2BC12 STAT2 EPHA4 VSNL1 FKBP2 IPO9 KRT14 KGD4 PTPN11 FOS FSTL3 MPC2 CEP19 CFAP210 PET117 SLC1A4 TM4SF5 DIDO1 PGPEP1L LYRM1 VPS29 MEX3D ANGPTL7 LGALS3BP PYY MPLKIP UCHL3 SNRNP35 GP2 AKAP7 MID1 OSBPL11 TICRR CHMP4B WDR87 SMIM8 CLDN7 SMAD6 TXN SCARA3 MRPS28 KLHL22 FGGY PCBP4 RNASE6 MANEAL UBP1 TBCA RPS27L ZCRB1 NEK7 GGCT AAMDC RNMT H1-2 SPATS1 DDR2 CXCL13 CYCS TPD52L1 MRPS18C CENPK DAPL1 SLC4A11 CPSF7 TNNI3K TMEM220 NKAPL CABP2 CST6 RSPH1 RPUSD1 MRPS17 TRIB3 MGP UTP23 JUP TLE3 SEC24C PYROXD2 CCDC34 CHTF8 H2BC5 TPST2 SLC23A2 TEX30 DECR1 NPTX1 TMEM94 COQ10B SLC12A4 SYCE3 NSRP1 HIKESHI TENT5C NDUFA12 NRAP ADK CCT6B NELFB APOA2 WFDC3 TM4SF18 NDUFA2 TSACC TRDMT1 FXYD4 SSX5 FGFR4 RPL26L1 MYCBP GPHA2 CCL19 HIP1 S100A13 DNAAF5 LGALS1 DUOX2 SRFBP1 DBI ELOC NFATC2IP SKI SCN2A USP11 FERMT2 ARL14EPL CDADC1 DLST ELK1 AP2A1 DTWD1 TMSB4X VBP1 SYCN SREK1IP1 ATG9B ORMDL2 RIPPLY2 COA4 POLR2K ANKRD27 SMURF2 YBEY CCDC186 SETD9 SIPA1L3 NOSTRIN NUPR2 CELA1 TECTB SVBP AXDND1 LAMTOR4 TPBG MPV17 COA8 ARL3 SDHAF3 SNAPC1 ZNF555 AMFR PLEKHG4 ICAM1 SEMA4C ZNF235 WNT11 CA11 SNRPG SPRYD7 LSM5 CEP57L1 CSTA ZNF831 LAMTOR5 SLC44A1 NOM1 PIP NPM2 LSM3 KIAA2013 NCKAP1 OBI1 PARS2 ATAD2 CDC25A AP1G2 RBM34 ODF2L GSTA3 CLSPN MPC1L RAVER1 SUB1 LAMA5 SUGT1 HNRNPA0 DUSP9 NSA2 ZBTB9 FAM162A DDIT3 FASN C1orf53 AHCYL1 TDG ANAPC10 NEDD8 MT1E KDM2B ARL16 ZCCHC10 HES1 CHRNA3 DMAC2L CLCN4 C1QTNF6 VPS51 FAM43B MIGA1 BOLA3 N4BP2L2 CHCHD5 DMC1 ZNF132 TFRC TMEM205 LYPD2 DYNLRB2 PWWP3B AAK1 SAXO2 ADAMTS3 DNAAF4 TMEM202 MITD1 IPO13 CARHSP1 MDP1 MTMR10 ACKR2 H4C3 COTL1 DNAI4 DNAJC24 SCARF2 PHKA1 SCRN3 NUCB2 TACSTD2 GPR3 ARID1B FKBP3 FCF1 RSRC2 IDNK FAM43A ATXN7L1 RNF26 UBL5 FLVCR2 PHLPP2 ESR2 RBP1 RPS24 RNASE1 CCDC86 SRPX SERPINB5 CHURC1 SOCS3 MAP1LC3B RNF41 PARP11 CETN3 MT2A MSMP SPMIP11 YEATS4 LIMD1 SNRNP27 SLC35E4 ATP5PF CRADD TEN1 TBX20 CFDP1 PCP2 EMP2 THEMIS2 NDUFA1 KCNG3 ZXDC DKK2 CALY TBC1D17 PLA2G10 PJA1 SLC39A6 MOG NLRC4 PTK7 TFAP2D MCTS1 MB21D2 CLCN7 ORC2 ITGBL1 MT-ND3 WDR6 SYCP3 GRXCR1 SOX3 IMMP1L FNDC10 EFNB1 GTF3C4 TSGA10 SSB TMEM250 H2AC19 POMP CSDC2 GARIN5A PTPRQ TM2D1 RTF1 CTBP1 SLIRP FOLR3 MT1A FBRSL1 RPS6KA1 KBTBD13 MLN CWF19L2 TMEM258 ACP4 STMP1 SCML4 KRT80 CAND2 NRROS SDR42E2 GALC FLRT1 REL ARHGEF11 IRF1 FAM120B SPA17 CCDC28A DDIT4L PFDN4

Column: supplementary_table.xlsx-Blastocyst_stage-Unnamed_1
Genes (677): SAXO1 ZNHIT2 PRPF19 IFFO2 B4GAT1 EPOP TCF20 CAVIN4 PIKFYVE ZNF526 SLC44A2 LIMK1 RNF208 ATP12A GFI1 RCC1L MIF TCF7L1 CD82 FBXL17 FGD1 SNX11 PICALM GNB1L LRRC14 MYPOP PLEKHA6 NECTIN1 RALGAPB CRYL1 MRI1 DALRD3 PACS2 PXN WDR4 BRAT1 SREBF2 PRRT1B AGPAT2 IRF2BP2 TRPV4 NKD2 SEC24A KLHL35 FAM110A CSN3 GRWD1 RPS6KB2 ZFHX3 CD320 ZNF584 TEF LENG8 MTG1 ERBIN OVOL1 GCNT4 DIAPH3 FEZF1 CLMN KCTD17 PPAN FKBP4 TENT4A CAMK2G WDR46 SH3BP4 TBC1D9 SEMA5A CPLX1 SETD1B SLC35C1 JMJD6 PARD3B TOB2 DNASE1L2 RPS6KA4 FLRT1 TNRC6A MVB12A UBE2I NBEAL1 SGSM3 ERF LPAR3 G6PD ACADS ZSWIM8 SERTAD2 ELL MAGI1 TMEM177 IMPDH1 PRRC2B CAPN15 RASSF3 SRSF1 SHANK3 PTGES TLE5 IFIT1 SMIM12 ETV6 OTUD4 UAP1L1 TP53BP2 ITM2C SPPL3 HCN2 ATN1 ALMS1 MICALL1 KHSRP NOTCH3 ADAM9 EFHD2 ATXN2L NR1H2 IQSEC1 AGTPBP1 ADCK5 GPBAR1 B4GALT5 SLC34A2 FPGS SH3PXD2A UBAP2 KDM6B TIE1 MED13L SELENOP BTG1 WIPF3 ATF5 EPAS1 PPP3CB AGMO DDX49 PDZD8 QSER1 MRTFA KMT2D DNAJC13 LARP4B IRF8 REEP2 RAPH1 HDHD5 WRAP53 DMWD DAB2IP COBL MVB12B SOX13 GJA5 EMILIN2 SLC39A14 EIPR1 CLASP1 ARID3A MMP14 TAB2 CTU2 THOP1 FURIN EPHA5 CMIP VPS37C ZDHHC8 DDX56 PLK1 SAP30L AXL NLGN2 GSK3A LMTK3 FOXK2 EPS8L2 SLC22A31 MLLT10 SPHK1 ELL2 SCRIB CPSF7 FUT6 BARX1 ZNF319 MXD4 APOE UBALD2 EFNB2 SURF6 CIC GDF11 MBD6 HSPBP1 PPT2 TASOR2 TINAGL1 KLHDC4 TUSC1 DAG1 PNMT YY1 DHRS13 ZBTB18 POLR3H NHSL3 DAXX SHISA2 PEF1 ARID1A IQGAP3 PTPN12 CPEB4 FOXJ2 MED13 MAP3K1 TCP11 DYNC2I2 MT-ND4L ZBTB2 POR CTIF PRKACA SPINK7 PPIL2 AAK1 RYBP UBE2Z HFM1 SOCS5 WIPI2 HOXC6 SLC9A3 GLI1 WIPF1 FGF8 ZMIZ1 IRF2BPL TMEM131 CLK3 DEDD2 TPGS1 CDV3 NINJ1 SYNPR BCL9L AMOT STRA6 ZNF579 CBLN1 PHF12 EXOC3L1 SPNS2 CIPC WDR18 TSPAN14 NLK ROR2 NSD3 BICRA PRR11 MOSMO AMT FASTKD4 PPM1A CD24 MSL1 SIK2 ZNF777 PDLIM3 SETD1A TSC22D1 CBL AOAH FBXO46 KMT2B PNKP POLR2E TENT4B POLR1C ACCSL KMT5C SALL1 LHFPL2 PRMT6 MRO ISL2 SLC39A3 COL5A3 LRCH4 ATP2C1 AGO1 WDTC1 ARFGEF1 SBF1 SLC22A23 IGSF10 CRK HEG1 IRX1 PRODH YLPM1 CRMP1 ADRM1 SOSTDC1 PRAF2 FARSA ARHGAP27 SALL3 TACC2 PPP4R2 PRRC2A SYVN1 RNF39 MCCD1 CD14 RNF182 KIF3C PLD6 SOX11 TBC1D13 B4GALNT3 DSP IFI6 CPXM2 ZFP36L1 MNT SLC43A2 CFAP61 ABCC2 RAB11B CADM3 BPTF BCKDK FNIP1 PTPRF ARHGAP32 IGDCC4 GCAT ANKRD13B PPP2CB RFX1 RFX7 KLF2 FSCN1 CDKN1B PAM16 WIZ AGAP1 ZNF444 SYNPO CTNND1 EXOC3L2 MKNK2 KSR1 CHMP4B PEG3 CFAP100 HINFP LGALS3BP MGAT2 RANBP2 SAMD4B NACC1 ITPRID2 CPEB1 ATP1A3 SLC2A8 NPR2 ACTR1B TCF7 PARP4 CPEB2 DUS3L TP53INP1 NSD2 TLX1 UBP1 DPYSL2 ADA ANKIB1 SHROOM2 FOXP4 RAB43 C2CD4B RNF11 RNF34 GATAD2B FBXL14 MRM3 EPHB4 ITPKB EDEM3 KIF1C NID1 HAGHL GPATCH3 AAMP SH2B1 TFE3 FAM120A PLEKHG2 FAM177B NECTIN3 TUFM UBE2Q1 TGFB1 MED25 ZNF512 PBX2 LRFN1 HIC2 CAMSAP2 ARHGEF17 PES1 ATG16L1 TSLIG3C CHST12 TUBG2 HDGF PLPPR2 CACNA2D3 CARM1 CLDN5 ARHGAP33 MAF TLE3 KCTD7 LMNTD2 CSNK2A2 ADCYAP1 SHISA5 PDF ZDBF2 COMMD9 MYC ATF3 XPO1 MEX3C RBM26 DYRK1A CDC42BPG YES1 UBE2E1 MSI1 ADAMTS6 MAP2 CCDC85A MSI2 NFE2 AKT3 LGALSL ZNF219 CNOT3 CREBBP PLXNA1 ZBTB4 APCDD1 KCNC3 CRIM1 PYCR3 CLPTM1 COQ4 ZMYND19 PTGES2 CASKIN2 PREX1 TBL1X CITED2 FZD8 NLRP8 NCOA6 ARPC3 HID1 PPP1R9B MARCHF9 TIGD5 LRRC32 ST3GAL6 NLE1 CAMSAP3 BCKDHA TUBB3 GPR137C TRIM8 GOLPH3L SRPX2 TTC8 EBI3 DNAJC6 ULK1 CEP170B DPP3 UGGT1 ZNF48 FOXRED1 ZNF703 TRAP1 LAMA3 RXRA PKP4 RFFL PCID2 MAPK3 B3GNT7 NF1 ZNF628 HAUS7 MAN2A1 EEFSEC NSUN5 GLI2 MED26 TIAL1 GFI1B PRMT7 ZNF532 SMAD7 SHKBP1 LYST AGMAT SLCO5A1 AP2A1 TBX1 MYO1E AKAP11 PRR12 GNL1 DLG1 U2AF2 EP400 MYO1C AHDC1 IFI27 ZBTB7B RAB35 FMNL2 SCAF1 MYRF PIK3C2A GAL3ST3 CCNK TMEM63B ADGRL1 PHF19 MAPRE3 HOMER1 SIPA1L3 CAMTA2 EGLN3 ZIC2 FBXO11 ARL8A EFNB3 ZC3H4 NUCKS1 ITPKA NELFA BICRAL SKI RAB11FIP1 METAP1 TSSC4 TAF4 SCRN2 ZBTB22 BCO1 ARHGEF7 RRAGC MYO1D RREB1 SAC3D1 MINK1 DRG2 ZNF687 PPARD DVL1 AFF1 RUVBL2 HIC1 CDK8 SHB TRPC4AP USP7 LGMN PIM1 ISG15 TEX46 ECSIT PMPCA IRS2 RNF44 FNDC4 SHTN1 PXDC1 DDR1 EBF1 FADS2 ATG101 DUSP8 WDR26 GPD2 RANBP9 RAB21 ARRB1 SMURF1 MYO9B CDC42BPB DLGAP3 CAPN1 ATP8B2 COPS7A MKS1 ABR UBE2M CREB3L1 PAQR9 ALDOC RIN3 HIPK1 MAMDC4 ENKD1 SYNGAP1 GRID2 ZYX CACNB3 PPP1R13L MPI SLC35H1 CEP192 ZC3H3 IFI44L RING1 FBN2 WNT7B RBBP6 RHOQ HOXB4 GNAS TNRC6C MLST8 MARK4 THAP11 FIGNL2 ARRB2 CHSY1 TNFRSF6B KANSL1 TUBAL3 NAGPA DOCK5 TMEM120B LHX2 SPOUT1 CBY2 ZBTB14 PAX9 COBLL1 MEX3B FAM234B MAFF COL5A2 EEF2KMT PROSER1 PACS1 REELD1 HMGA1 DNPEP CARD9 CLASP2 RBPMS2 P3H4 MAPK7 CSTA SORL1
